Source: Rummagene, which extracts columns of genes from supplementary tables. Genes are given as human symbols even where the study used another organism, and not in the table's order.

Genes (5): KDM1A, KDM5A, KDM5B, KDM5C, KDM6A
Column: cdr-2-326.nxml--Enzyme
Caption: addition to this, some KDMs have been found to confer resistance to established TKIs **[Table 1]**  KDMs and their links to human cancers tyrosine kinase inhibitor treatment resistanceKDM1AHepatocellular carcinomaKDM5ALung cancerKDM5BKDM5CKDM6A

Paper: PMC8992625
